Paper: PMC3025006
Source: Rummagene, which extracts columns of genes from supplementary tables. Genes are given as human symbols even where the study used another organism, and not in the table's order.

Column: pone.0016266.s001.xlsx-Table1_-total_top30-Unnamed_0
Caption: top 30 most over- and under-expressed genes in AD across the 3 brain samples (**Tables S1**)  Top 30 up and top 30 down regulated genes in AD total brain. Differential gene expression for total brain was calculated using the ratio of AD versus normal FPKM values for every gene identified as expressed by Cufflinks. The genes were ranked on this ratio (fold change), and those with the 30 highest and 30 lowest fold change values are shown here.(XLSX)  Click here for additional data file
Genes (56): ANKRD18A ZMAT5 CNOT1 TNC CADPS NHSL3 TPR TENM1 IFI44L LY6H PCYT1A RAD54L RASAL1 MRPS5 MTCL1 EBF1 SCN2A STAB1 PIKFYVE PLOD3 BST2 PPM1H RBM6 TFRC ABLIM1 IFI35 EIF6 MMP17 MYO9A XAF1 WDR7 OAS1 NOL8 GRM4 UBE4A CUL9 CD22 TBC1D16 MGAT5 PTCH1 ANK1 ARFGEF2 ITGB8 MON2 RELN MED13L CERS4 P4HA2 SLC7A9 NBEA MTIF2 DAO INPP5A GRM1 WDFY3 REV3L

Column: pone.0016266.s003.xlsx-temporal_top30-Unnamed_0
Caption: over- and under-expressed genes in AD across the 3 brain samples (Tables S1, S2, **S3**)  Top 30 up and top 30 down regulated genes in AD temporal lobe. Differential gene expression for temporal lobe was calculated using the ratio of AD versus normal FPKM values for every gene identified as expressed by Cufflinks. The genes were ranked on this ratio (fold change), and those with the 30 highest and 30 lowest fold change values are shown here.(XLSX)  Click here for additional data file
Genes (55): MTURN CDH23 RASGRF1 ATP2B1 NELL2 CAMK1G GRIN2A NOVA1 KIF1C MACROD1 ATP1B1 SNRNP70 DYNC1I1 RAB13 S100A6 GMPR TNFRSF25 MYL9 PAK1 RPH3A ANKS1B GALNT17 GUCY1B1 CAMKK2 KCNIP4 SMARCC1 PI4KA ICAM5 TGFB3 ZNF692 PRDM8 FOXO4 TRMT1 NME3 MTPAP DDX46 MT1G FAM120B S100A4 CLSTN3 CATSPER2 SMIM7 FARSB SHKBP1 DES SLC23A2 ITFG1 RFC4 MICAL2 MAP4K4 SLIT1 PREPL PDE2A ELMOD1 HACD3

Column: pone.0016266.s002.xlsx-Sheet1-Unnamed_0
Caption: most over- and under-expressed genes in AD across the 3 brain samples (Tables S1, **S2**)  Top 30 up and top 30 down regulated genes in AD frontal lobe. Differential gene expression for frontal lobe was calculated using the ratio of AD versus normal FPKM values for every gene identified as expressed by Cufflinks. The genes were ranked on this ratio (fold change), and those with the 30 highest and 30 lowest fold change values are shown here.(XLSX)  Click here for additional data file
Genes (57): ATP6V1A MOV10 LY96 FGF17 DHX58 SLC4A4 ATP8A2 ACOX1 SLCO1C1 ATP10B WDR17 DHTKD1 GAPVD1 LPIN2 C1QB GPR107 CD163 MLKL TFRC DIP2C RIMS1 EDEM3 PCK1 TUT4 ITPR3 SLC26A1 TEAD4 GRM5 ATRN STAB1 STAT1 PLD4 LY6G5C ANKRD52 ATP8A1 MT1X SUSD1 SCRIB GDPD3 VWF STXBP5 MKNK2 DNASE1L2 ZDHHC11B NBPF1 CLDN15 ENTPD3 HTT SLIT1 KIAA0319 NUPR1 MAN1A1 ANKFY1 C1R PTPRO GRK4 PLAAT4
